Source: Rummagene, which extracts columns of genes from supplementary tables. Genes are given as human symbols even where the study used another organism, and not in the table's order.

Genes (65): ABHD17C ACSL3 AKAP12 ANGPTL7 ANK3 CCN3 CD55 CDCP1 CEMIP CEMIP2 CXCL8 DCT DUSP6 ERRFI1 FERMT1 FST GBA1 GPRC5A GRAMD1B HAPLN1 HMGA1 HMGA2 IER3 IFIT1 IFIT2 IFIT3 IGFBP3 INHBA ITGA1 KAT2B KIAA0040 LYST MAF MEF2C MGP MYLK NIBAN1 NKX2-3 PCDHGC3 PCSK1 PCSK2 PEDS1-UBE2V1 PIK3R1 POLE4 PXYLP1 SEMA3C SERPINE2 SFRP1 SH2B3 SLC20A1 SLC5A3 SPRY4 STC1 STRA6 SYTL5 TBX2 TCN1 TFPI2 TGFA THBS1 TMEM158 TOP2A TRAF1 TSPAN13 TUBA1A
Column: 41598_2025_86874_MOESM4_ESM.xlsx-A375-RC_vs_A375-R10-Gene

Genes (129): ABHD17C ACTN1 ADD3 AKAP12 ALCAM ANGPTL7 ANK3 ASPM CAPN3 CCND1 CD55 CD96 CDCP1 CEMIP CENPE CENPF CERT1 CKAP2L COL5A2 CRYL1 CSPG4 CTSA CXCL1 CXCL8 DCT DOCK5 DPYSL2 EGR1 ETV4 FARP1 FBXO32 GABRB3 GPNMB GRIK2 H2AC14 H2BC7 H3C15 H3C2 H3C3 H4C14 HAPLN1 HDGFL3 HMGA1 HMGA2 HS3ST4 IER3 IFI6 IGFBP3 IL13RA2 INHBA INPP5F ITGA1 ITGA2 ITGB3 JUN KAT2B KRT18 LOXL4 LSAMP LYST LZTS1 MCC MEF2C MGP MKI67 MOSMO MOXD1 MRPS6 MT2A NES NIBAN1 NIBAN2 NIPAL3 NKX2-3 NT5E OAF P2RX7 PAPSS2 PCDH7 PCSK1 PCSK2 PHGDH PIK3R1 PLP1 PMEPA1 PRR11 PTPRZ1 PXN PXYLP1 PYGB RAMP1 RELN SEMA3C SERPINE2 SH2B3 SHTN1 SLC20A1 SLC26A2 SLC37A2 SLC5A3 SLCO5A1 SNRPB2 SORBS2 SORT1 SOX4 SPATS2L SPRY4 SRM STK17A SYT11 SYTL5 TBC1D4 TBX2 TCN1 TGFA THBS1 TIMP2 TM4SF1 TMEM271 TOP2A TP53INP2 TRAF1 TRIM9 TRPM3 TUBA1A VGF ZEB2 ZNF503 ZNF536
Column: 41598_2025_86874_MOESM4_ESM.xlsx-A375-SC_vs_A375-S10-Gene

Genes (21): ATP5F1E CD55 CHRDL1 F8A1 FERMT1 FTH1 H2AC14 H2BC21 H3C15 H3C3 IFI6 LUC7L2 POLE4 RPP25 SSX2B STC1 TBC1D4 TCN1 TFPI2 TFRC TIMP1
Column: 41598_2025_86874_MOESM4_ESM.xlsx-A375-SC_vs_A375-RC-Gene

Genes (9): CD96 FTCDNL1 ISG15 NEFL NIBAN2 PYGB S100A6 SLC7A5 TIMP1
Column: 41598_2025_86874_MOESM4_ESM.xlsx-A375-S10_vs_A375-R10-Gene

Genes (81): ACTN1 ADD3 ALCAM ASPM CAPN3 CCND1 CENPE CENPF CERT1 CKAP2L COL5A2 CRYL1 CSPG4 CTSA CXCL1 DOCK5 DPYSL2 EGR1 ETV4 FARP1 FBXO32 GABRB3 GPNMB GRIK2 H2BC7 H3C2 H4C14 HDGFL3 HS3ST4 IL13RA2 INPP5F ITGA2 ITGB3 JUN KRT18 LOXL4 LSAMP LZTS1 MCC MKI67 MOSMO MOXD1 MRPS6 MT2A NES NIPAL3 NT5E OAF P2RX7 PAPSS2 PCDH7 PHGDH PLP1 PMEPA1 PRR11 PTPRZ1 PXN RAMP1 RELN SHTN1 SLC26A2 SLC37A2 SLCO5A1 SNRPB2 SORBS2 SORT1 SOX4 SPATS2L SRM STK17A SYT11 TIMP2 TM4SF1 TMEM271 TP53INP2 TRIM9 TRPM3 VGF ZEB2 ZNF503 ZNF536
Column: 41598_2025_86874_MOESM4_ESM.xlsx-Venn_diagram_lists-Elements_only_in_SK-S10

Genes (38): ABHD17C AKAP12 ANGPTL7 ANK3 CDCP1 CEMIP CXCL8 DCT HAPLN1 HMGA1 HMGA2 IER3 IGFBP3 INHBA ITGA1 KAT2B LYST MEF2C MGP NIBAN1 NKX2-3 PCSK1 PCSK2 PIK3R1 PXYLP1 SEMA3C SERPINE2 SH2B3 SLC20A1 SLC5A3 SPRY4 SYTL5 TBX2 TGFA THBS1 TOP2A TRAF1 TUBA1A
Column: 41598_2025_86874_MOESM4_ESM.xlsx-Venn_diagram_lists-Common_elements_in_RK-R10_SK-S10

Genes (21): ACSL3 CCN3 CEMIP2 DUSP6 ERRFI1 FST GBA1 GPRC5A GRAMD1B IFIT1 IFIT2 IFIT3 KIAA0040 MAF MYLK PCDHGC3 PEDS1-UBE2V1 SFRP1 STRA6 TMEM158 TSPAN13
Column: 41598_2025_86874_MOESM4_ESM.xlsx-Venn_diagram_lists-Elements_only_in_RK-R10

Genes (9): ATP5F1E CHRDL1 F8A1 FTH1 H2BC21 LUC7L2 RPP25 SSX2B TFRC
Column: 41598_2025_86874_MOESM4_ESM.xlsx-Venn_diagram_lists-Elements_only_in_SK-RK

Genes (5): H2AC14 H3C15 H3C3 IFI6 TBC1D4
Column: 41598_2025_86874_MOESM4_ESM.xlsx-Venn_diagram_lists-Common_elements_in_SK-S10_SK-RK

Genes (5): FTCDNL1 ISG15 NEFL S100A6 SLC7A5
Column: 41598_2025_86874_MOESM4_ESM.xlsx-Venn_diagram_lists-Elements_only_in_S10-R10

Paper: PMC11742906
